Paper: PMC8967035 (part 10 of 10)
Source: Rummagene, which extracts columns of genes from supplementary tables. Genes are given as human symbols even where the study used another organism, and not in the table's order.

Column: pone.0262378.s009.xlsx-50_nM_ful_up-ZR751
Caption: RNA-seq differential expression data for MCF7, T47D, and ZR751 cells treated with CPI-1612, Fulvestrant, or combination.Source data for S3A Fig.(XLSX)  Click here for additional data file
Genes (894): AARD, AASDH, AASS, ABHD10, ABITRAM, ACAD11, ACCS, ACTR8, ACTRT3, ACVR1C, ADAP2, ADRA2B, AGFG2, AKAP5, AMACR, AMIGO3, ANGPTL6, ANKAR, ANKRA2, ANKRD18A, ANKRD20A1, ANKRD26, ANKRD65, ANTXR2, AP3B2, APBA1, APBB1, APLF, ARG2, ARHGEF25, ARID3B, ARK2N, ARL10, ARL13B, ARL6, ARMCX1, ARMCX2, ARMCX4, ARMCX6, ARMH4, ARSK, ASAH2B, ASB3, ASF1B, ASNS, ASTE1, ATAD5, ATG2A, ATG4C, ATP10D, ATP6V0A2, ATXN7L2, B3GLCT, B4GALT6, BAG2, BBS10, BBS12, BBS5, BBS7, BBS9, BCAS2, BCL2L10, BCORL1, BDH2, BET1, BEX2, BICC1, BICD1, BLM, BMP6, BRIP1, BRSK2, BSN, BTN2A2, BTN3A1, C12orf43, C18orf54, C19orf47, C1orf74, C3orf80, C4orf33, C5orf24, C8orf48, C9orf40, CAAP1, CACNG6, CAMK4, CAPRIN2, CASP8AP2, CBLN1, CCDC110, CCDC126, CCDC136, CCDC138, CCDC148, CCDC15, CCDC174, CCDC184, CCDC28A, CCDC30, CCDC34, CCDC59, CCDC69, CCDC77, CCDC82, CCDC87, CCDC88A, CCNE2, CCNI2, CCNJ, CCP110, CD83, CDADC1, CDC5L, CDH8, CDK5R1, CDK5R2, CDKL5, CENPC, CENPL, CEP120, CEP19, CEP57L1, CEP78, CEP97, CFAP20, CFAP46, CFAP65, CFAP69, CFAP99, CFL2, CGAS, CHAC1, CHAC2, CHAMP1, CHD8, CHIC2, CHMP4C, CHRNA7, CHST10, CHST2, CHSY3, CHUK, CLEC18B, CLSPN, CLUL1, CMTM3, CNNM2, COL21A1, COL8A2, COQ10A, CORO6, CORT, CPLANE1, CPT1C, CRB1, CRISPLD1, CRLF3, CSF3R, CSGALNACT2, CSRP2, CTH, CWC22, CWC27, CWF19L2, CYP20A1, CYP26B1, CYP2U1, DBR1, DCAF12L2, DCAF15, DCAF4L1, DCDC1, DCHS1, DCLRE1A, DCLRE1B, DCP1A, DCUN1D3, DENND2C, DEPDC1, DHRS11, DHX57, DISP1, DLGAP1, DLK2, DLL3, DMBX1, DMRT2, DNAAF4, DNAH8, DNAJB4, DNAJB5, DNAJC24, DNAJC27, DNAJC28, DPF1, DPF3, DQX1, DRP2, DSE, DSEL, DTL, DUSP11, DUSP18, DUSP19, DYRK3, DZIP1L, E2F7, EDRF1, EFNA2, EFNB1, EGR1, EGR2, EGR4, EHD3, EID2, EID2B, EIF5A2, ELAC1, ELAVL2, ELOVL3, ELOVL4, ELP4, EME1, EMILIN2, EMX1, ENOX2, EOGT, EOMES, EPHX4, ERCC4, ERO1B, ESR2, ESS2, ESYT3, ETAA1, EXO1, EXO5, EXOG, EXOSC9, EXTL2, EYA1, FAAP24, FAM111B, FAM117A, FAM124A, FAM133A, FAM161A, FAM161B, FAM171A2, FAM221A, FAM222A, FAM222B, FAM229B, FAM241B, FAM53C, FAM76B, FAM78B, FANCB, FANCM, FASTKD3, FBXL3, FBXO10, FBXO17, FBXO43, FBXO48, FBXO6, FGF7, FIGNL1, FKRP, FLNC, FLT1, FLT4, FMO5, FNIP2, FOXD3, FOXI3, FRMD5, FRS3, FSCN1, FSD1, FZD8, GABBR2, GALK2, GAS2, GDPD1, GEMIN2, GFI1, GFPT2, GINS3, GJC1, GLRB, GNE, GOLGA8H, GOLGA8N, GOLT1B, GPAM, GPATCH11, GPR155, GPR176, GPR27, GPR3, GPRASP2, GPRASP3, GPRIN2, GPX7, GPX8, GRID2IP, GSC, GSPT2, GTF2B, GTF2H2, GUCY1B1, HAS3, HAUS3, HAUS5, HBEGF, HCFC2, HELB, HELZ2, HEYL, HHIP, HLA-DMB, HLX, HMG20A, HMGB2, HMGXB4, HNRNPA1L2, HOXA5, HOXA6, HOXA7, HOXB6, HOXD1, HPF1, HPSE, HS6ST2, HSD17B11, HSF2, HSPA13, HSPA2, HTR6, HUS1, HYDIN, IBA57, IFI27, IFIT5, IFITM1, IFT46, IFT56, IGDCC4, IKZF1, IL20RB, IL22RA1, IL40, ILDR2, IMMP1L, IMPA1, ING3, INO80D, INPP1, INPP5E, INSM2, INTS15, IQCC, IRF7, ISY1, ITK, JCAD, JMJD7-PLA2G4B, JUN, KATNA1, KATNAL1, KBTBD11, KBTBD8, KCNK13, KCNN2, KCNV1, KCTD13, KDM4D, KIAA0825, KIAA1586, KIF15, KIF3A, KIF3C, KIF7, KLF15, KLHL15, KLHL20, KNDC1, KRR1, LAMC3, LHX2, LIG4, LIMD2, LIN52, LIN9, LINGO3, LIPT1, LIPT2, LIX1L, LMBR1L, LONRF2, LRAT, LRCH3, LRP12, LRRC3, LRRC4B, LRRC57, LRRC8C, LRRIQ1, LSM11, LSM6, LYSMD1, LYSMD4, LZTS1, MAGED4B, MAGEE1, MAGEH1, MAGOH, MAJIN, MANEA, MAP1A, MAP2K6, MAP3K10, MAP6, MAP7D3, MAPK8, MAPKBP1, MATCAP2, MBIP, MCM10, MDH1B, MED23, MED30, MEGF10, METTL14, METTL22, MICU3, MIER3, MINPP1, MIS18A, MKRN2OS, MKS1, MLF1, MND1, MNS1, MNX1, MOCS1, MOSPD2, MPHOSPH9, MPL, MRPS31, MSANTD3-TMEFF1, MSX1, MTBP, MTERF1, MTMR8, MTRF1, MTRFR, MTX3, MYRF, NAP1L2, NAP1L3, NAP1L5, NAPB, NAPEPLD, NBPF20, NDC80, NDN, NEDD1, NEK1, NEU3, NKIRAS1, NKPD1, NKX2-5, NKX2-8, NLRP14, NLRX1, NOS3, NPBWR1, NPTX1, NR4A3, NRDE2, NSL1, NSMAF, NSMCE3, NSUN3, NSUN7, NUDT11, NUDT17, NUP37, ODAD2, OGDHL, OSBPL8, OSCP1, OSTM1, OTUB2, OTULIN, OTX1, P2RY1, P3H1, PABIR1, PABPC1L, PABPC4L, PACC1, PAG1, PAIP2B, PAK5, PAPLN, PAPOLG, PAQR3, PARP11, PARP14, PAX1, PAX5, PCDH20, PCDHB16, PCDHB5, PCDHB6, PCDHB7, PCDHB8, PCDHGA10, PCDHGA4, PCDHGA7, PCDHGB2, PCDHGB6, PCLO, PCNX4, PCTP, PDCD7, PDX1, PELI1, PGBD1, PGBD2, PIGH, PIGR, PIP4P2, PJA1, PKNOX2, PLAG1, PLCXD2, PLEKHM3, PLEKHO2, PNMA6A, PNMA8A, POC5, POFUT4, POGLUT2, POLR3F, POM121C, POMGNT2, PORCN, POU3F1, POU4F3, PPFIA4, PPP2R5B, PRKAA2, PRKAB2, PRKACB, PROX2, PRPF18, PRSS16, PRXL2C, PSTK, PTCH2, PTER, PTPDC1, PTPRE, PUS3, PYGO1, R3HCC1, RAB11FIP2, RAB23, RAB2B, RAB42, RAB9B, RAD54L2, RADX, RAG1, RASGRP1, RASSF2, RBAK, RBBP9, RBM11, RBM14, RBM22, RBMX2, RCBTB2, RDH5, RFC5, RGL1, RGPD8, RGS9, RHEBL1, RIBC2, RIC8B, RIMBP3B, RIMOC1, RNF166, RNF180, RNF2, RNF8, RNFT1, RNFT2, ROPN1L, RPA2, RPGRIP1, RPP30, RPS6KL1, RTL5, RTTN, RUNDC3B, SALL2, SAMHD1, SAXO6, SCAND3, SCAPER, SCD5, SCML2, SCN3B, SDE2, SEC22A, SEMA4F, SEMA6C, SERPINB5, SERTAD1, SESN3, SGCB, SGK1, SGO1, SGTB, SH2B3, SH3GL2, SHCBP1, SHH, SHISA8, SHLD1, SHLD3, SHOX2, SHROOM1, SKA1, SKIDA1, SKP2, SLAIN1, SLC12A6, SLC16A1, SLC16A8, SLC22A16, SLC22A17, SLC25A21, SLC25A4, SLC25A42, SLC26A3, SLC41A1, SLC5A2, SLC60A1, SLC67A2, SLC6A13, SLCO4C1, SLF1, SLF2, SLFN12, SLFN13, SLITRK4, SMG8, SMIM10L2A, SMIM10L2B, SMIM3, SMO, SMYD4, SNAPC1, SOBP, SOX30, SP4, SPATA17, SPATA7, SPC25, SPDL1, SPEF1, SPICE1, SPIN4, SPMIP4, SPRTN, SPRY3, SREK1IP1, SRSF6, ST3GAL2, STARD5, STAT2, STIMATE, STK31, STK33, STOX1, STXBP4, STXBP6, SUPT7L, SYNM, SYT10, SYT3, SYT9, TAF3, TAFA2, TAFA4, TANGO6, TATDN3, TBC1D31, TBCCD1, TBPL1, TBX15, TCEAL2, TCEAL9, TCF19, TCTN2, TECTA, TEX30, TFCP2L1, TGDS, THAP1, THAP10, THBS2, THUMPD2, TIGAR, TIGD3, TIPIN, TJAP1, TLR3, TLX1, TMCC2, TMED8, TMEM108, TMEM117, TMEM128, TMEM132B, TMEM151A, TMEM169, TMEM17, TMEM170B, TMEM171, TMEM237, TMEM39A, TMEM47, TMEM67, TMEM74, TMEM98, TNFSF13B, TNFSF4, TP53TG3D, TP73, TPBGL, TPST1, TRA2A, TRAF1, TRAM1L1, TRIM2, TRIM23, TRMT11, TSNAXIP1, TSPAN7, TTBK2, TTC28, TTC33, TTC38, TTC5, TTF1, TTI2, TTPAL, TUBB4A, TUBB8, TYW1B, UBE2D1, UBE2S, UBE3D, UGT8, ULBP1, ULBP3, UNC5CL, USF3, USP30, USP49, USP51, VAMP4, VANGL2, VSTM4, VWDE, WDCP, WDR17, WDR47, WDR76, WDR87, WRAP53, XK, YARS2, YPEL1, ZBED6, ZBTB38, ZBTB39, ZBTB8B, ZC2HC1A, ZC3H13, ZC3HC1, ZC4H2, ZCCHC9, ZDBF2, ZDHHC17, ZFAND4, ZFP37, ZGRF1, ZKSCAN8, ZMYM1, ZMYM6, ZNF10, ZNF100, ZNF112, ZNF117, ZNF136, ZNF14, ZNF155, ZNF18, ZNF182, ZNF211, ZNF214, ZNF215, ZNF221, ZNF222, ZNF223, ZNF224, ZNF225, ZNF226, ZNF227, ZNF23, ZNF230, ZNF234, ZNF235, ZNF25, ZNF266, ZNF273, ZNF275, ZNF280A, ZNF280B, ZNF280C, ZNF280D, ZNF284, ZNF287, ZNF304, ZNF311, ZNF331, ZNF333, ZNF354C, ZNF365, ZNF391, ZNF418, ZNF419, ZNF426, ZNF430, ZNF442, ZNF445, ZNF45, ZNF483, ZNF484, ZNF510, ZNF527, ZNF540, ZNF541, ZNF546, ZNF563, ZNF568, ZNF577, ZNF582, ZNF583, ZNF585A, ZNF614, ZNF615, ZNF620, ZNF658, ZNF66, ZNF674, ZNF684, ZNF697, ZNF708, ZNF709, ZNF736, ZNF738, ZNF764, ZNF776, ZNF784, ZNF805, ZNF808, ZNF829, ZP1, ZRANB1, ZSCAN26, ZSCAN9, ZSWIM3, ZUP1
